Paper: PMC8267129
Source: Rummagene, which extracts columns of genes from supplementary tables. Genes are given as human symbols even where the study used another organism, and not in the table's order.

Column: CAM4-10-4629-s001.xls-Supplementary_Table_4-Unnamed_3
Caption: Analysis Consortium (CPTAC, https://proteomics.cancer.gov). Information on all the datasets used are listed in Table **S1**  Table S1‐S4  Click here for additional data file
Genes (5): ADAM12, PLOD3, SERPINE1, P4HA3, MMP1
